Gene lists read by software from the paper's tables and supplementary files (Rummagene). Names were converted to human gene symbols, whatever the organism studied; row order is not kept.

Genes (41): OSBPL10 MAU2 PURB CHD9NB DKK3 GLG1 SGK1 NDE1 SMU1 HIVEP1 HBA2 EIF5 LMTK2 GRAP2 FBXO31 CLXN GP6 CYP7B1 RAP2B GPA33 CD300LG RAB6B PVALEF WNK1 ARSB FASTKD2 NRBP2 ATP5F1A FOXO3B COL6A1 NUP37 PRSS37 PDE1B TP53INP2 HMBOX1 TMEM150B FOXO3 CHST10 PSG6 WNT3 KLRD1
Column: media-9.xlsx-GENE_all-Ov_miRNA_EV_34
Caption: the total 64 miRNAs identified, 50 had targets commonly predicted by all three software (**Supplementary Table 7**)

Genes (14): WNK1 ZNF780A NBPF3 B3GALNT1 HDAC9 ZNF501 CPEB2 REPS1 MED23 LINS1 PDIA6 SESN3 TIA1 NDST1
Column: media-9.xlsx-GENE_all-Unnamed_101
Caption: the total 64 miRNAs identified, 50 had targets commonly predicted by all three software (**Supplementary Table 7**)

Genes (11): ATAD2B NMD3 KAT6A PDIA6 SREK1IP1 RAP2B TUBAL3 FAM120A LAMTOR3 CETN2 PHETA2
Column: media-9.xlsx-GENE_all-Unnamed_102
Caption: the total 64 miRNAs identified, 50 had targets commonly predicted by all three software (**Supplementary Table 7**)

Genes (48): HCN1 USP31 CCDC174 ATG16L1 KCNQ4 IAH1 C1orf115 ZFYVE28 CRKL RPS27L H2AB3 FGF10 YTHDC1 FBXL17 SLAMF1 ZNF66 CSNK2A2 MTHFD2 PAIP2 DCAF4 SLAMF6 HYDIN ICE2 DCUN1D1 MIPOL1 PLCE1 OTUD7B FBXL22 HNRNPK ANKRD52 TOP3A CCDC171 BTN2A2 LIN52 ADISSP NHERF1 H2AB1 SLC1A2 WDR3 KRABD5 TTC8 BCL7A VPS37B RPAP2 TRIP4 ELF5 COX18 ARHGAP6
Column: media-9.xlsx-GENE_all-Ov_miRNA_EV_35
Caption: the total 64 miRNAs identified, 50 had targets commonly predicted by all three software (**Supplementary Table 7**)

Genes (1153): PAAF1 PTGS2 PWWP3A TSN HTN3 METTL2A FGF7 C10orf67 CIPC G3BP2 GNGT1 LRCH1 SRSF1 PADI4 KMT2C RIN2 INTS6 TBC1D3H TEAD1 CSF1 BTG2 OSTN ABHD17C TECTB EEA1 TENT4A ACSL3 SLC30A7 FAM204A NAA15 SLC30A1 RNF169 CNOT6 S1PR1 RNF180 KHDRBS2 ARHGAP11A SFXN1 QSER1 BRD3 PRTG SLC4A8 TWF1 RASSF6 STC1 RC3H1 RAP2C PPP4R2 PALS2 TUSC3 CTNNA3 BUB3 SPDL1 SEPTIN2 XIRP2 PCDHB11 CLEC12A PAPOLB TMEM170A C5orf24 PIP5K1B SFR1 EDEM3 SLC16A7 PCDH11Y CPEB4 WASF1 DYRK1A SDHC PDK1 PPIG EPHA3 KCNK1 PPP2R1B CCDC30 CELF1 ATF7 VCPIP1 CBLL1 PHKB EIF1AD THAP2 USF3 LIX1L WDFY2 AKAP10 ARFGEF3 HIPK1 ZNF704 MAML2 ATP6V1A MINDY2 MMUT CDH6 LOC128125822 REV3L KALRN MAN1A2 GAP43 CCSER2 ROR1 MIPOL1 MS4A7 KPNA3 DERA GOLM2 DNAJC16 CDH2 SF3B1 PWWP2A RAP2A ROCK2 DCUN1D1 YPEL5 DCAF7 NT5E MTF1 ZMYND8 STXBP5 SESN3 RASGRF2 SCML1 CNR2 PHYHIPL PHF20L1 PIP5K1A FLRT2 ARF6 MBTD1 C2orf68 ZBTB37 CPSF6 ZNF721 BNC2 REPS2 SCAP ARIH1 BCL11A FAM120A ATPAF1 MDH1 ACVR1 SV2C PDE9A RFX3 MEIS2 LRRTM3 MED14 HNRNPA3 LTAP1 SLBP ZBTB44 KLHL24 POLI RTRAF ORMDL1 ZNF107 FCHO2 PURA ELAVL4 FABP2 CHRM2 SEL1L FAM114A1 DNAH6 ZGRF1 PCDHA4 TFRC CDC123 TMEM181 VPS54 NID1 NUCKS1 SFRP2 ZNF605 YTHDF3 ENAH MORC4 UBQLN4 MSMO1 TAFA2 PLCB4 WIPF2 RRP15 ERVW-1 MAPK6 BMPR1B PDZD8 PAXBP1 CDH8 AKAP6 MARF1 UBXN2B AP4E1 TMEM106B BNIP3L MDM2 AFF1 SV2B EIF4A2 MRPL50 RAB10 GRIA4 ATF6 GCC2 EGR1 RAB6B PSD3 NHSL2 SLC4A4 KCNH8 VPS53 ZNF451 RBMS1 TRAF3 CADM1 DERL2 PPP1R15B TIGD4 SVIP TRMT10A KAT6A CLVS2 PLXNA1 ATOSA PPP2R5C ACER2 SLC6A4 AKIRIN1 ITGB8 RAP1B HDAC4 FAM120AOS UQCC5 CREB5 FRA10AC1 SGPL1 CCDC182 KLHL4 NHS DRGX CADM2 SOHLH2 SH3BP4 TMEM14A MYBL1 FSIP2 TPT1 AGFG1 UBE2Q2 CD2AP CRKL MAT2A KRT10 TBC1D15 MED12L RBM5 EML6 STYX SUPT7L CALM2 SEPTIN11 MKLN1 ACBD3 KHDRBS1 KCNJ16 CYTH1 UBQLN2 TM6SF1 MCMBP NPAS3 PHF6 NETO2 REST RALBP1 ZNF711 DESI2 PDE7A LPP GOLM1 MON2 DTNA NOVA1 PTGIS UBE2K XAGE1A GTF2IRD2 BRWD3 PER3 FOXN2 IFT81 ZMAT1 PTCHD1 IRS1 C18orf54 TP53TG3E ITGB3BP PLPBP TMEM69 VSTM4 KDM3A PPP2CB RBFOX2 BAALC GMPS C3orf52 APPL1 PDCD4 MYT1L RAB3IP MB21D2 SMAD2 PLAG1 TBC1D5 ADAMTS6 SCN11A TBC1D3G ZBTB7C PGAP1 LNX1 TMF1 SCML2 SOX6 CRELD2 NLGN4X SNX6 C12orf42 HMGB3 ZNF99 FBXO48 DORIP1 RPS6KA3 TBC1D14 ARPC4 OCLN MATCAP2 MICU1 ZBTB10 API5 KIAA1958 CCNE2 AMER2 MSI2 ZNF471 TMEM35A SUZ12 MAPK8 ABL2 PCDH7 DNAJA2 HACD4 HHLA1 RHOBTB1 SIX4 KMT2A PFN2 TCL1B PLCE1 DCC PTGER2 SH3GLB1 KCNC4 PRELID3B GUCY1A2 GALNT7 PIGA PDP2 GLIPR2 ZDHHC5 DNM3 SMG7 UCHL3 IL17C MDGA2 NOTCH2NLC PIK3CB FZD1 ZNF675 SYNJ1 FBXO45 PDCD10 EYA3 ZNF550 CTNNBIP1 PDYN ETV5 KDM7A MARCHF6 LPAR1 ATP11A CEP15 ARHGAP29 RNF11 ANKRD50 TCEANC2 HSBP1 NDUFA9 SPG21 GCNT4 DGKB SEMA3D FMNL2 PRPF40A NR1D2 NFIB VCF2 ZNF148 ZNF773 NEMF HYCC2 SLC30A6 MSTN TMEM178B COL4A4 AMPD3 EIF5A2 CTNNB1 ELOVL4 KRTAP3-1 TACR3 AGPS PDE1C TCERG1 PPP2R5E E2F6 ZNF681 SCAI HCN1 C9orf43 ZFAND5 TM9SF2 SLITRK5 PCDH20 RAD54L2 TMPRSS2 CEP192 SH3TC2 SMAD5 PTPN9 CEP68 PDGFC SEC63 CD14 PAQR3 PAX6 PMS1 ERAP1 DESI1 ZDHHC9 YWHAE MACC1 DNAJC10 PCDH9 ASB6 EXPH5 ARL5A PAPPA ARHGEF5 RASSF8 MRPL42 LRP2BP TASL WDFY3 MYEF2 PAFAH1B1 ACSBG1 TMEM33 ATP7A RANBP2 PRDM6 WDR44 GCLM HSPA2 ZNF800 GPRIN3 NAV3 ANKH SLC38A6 TMEM65 SYT16 PGM3 SNTB2 MICU3 NR4A2 UBQLN1 TAOK1 ID3 KIAA1549 SOX4 EPM2A GULP1 WDR47 MMP16 CCSER1 RC3H2 PARM1 KLF3 RUFY3 CRIM1 TP53TG3 BTBD7 VWC2 GPAT3 TAB3 NPAT SYT1 KLHL26 CEP350 OAS2 TMOD2 ATP8A1 ANKRD17 FKBP1B SAMD8 CDC27 WDR26 ATXN1L SSTR1 KRT1 PRSS23 ACADSB CHMP2B C21orf91 LRCH2 SRRM1 CAMK2G FGFR1OP2 ABI3BP ERC2 MAP3K2 FEM1B HDAC9 ERH VGLL3 MATN2 ARHGAP19 NAA25 MTFR2 PPP1R3A WWP1 RFC5 SLC15A4 CLPTM1 ATP11C GAGE1 PHKA1 HNRNPR XRN1 GALNT13 PNRC2 SACM1L TNFSF13B LHFPL2 TRPC6 RAB11FIP2 RAPGEF6 FBXO32 SENP7 DAAM1 KIF5C XPO1 GTF2IRD2B ANGPTL3 FERRY3 RAB28 METAP1 GALNT2 WIPF1 NRG1 SP8 SYNE1 YIPF6 MYCBP2 USP44 SULF1 ZBTB43 LRRTM2 TRIM44 CACNA2D1 IDI1 RSBN1 GNS TRPC7 LARP4 RHOQ ERN1 BOLL AGO3 UBE2D2 ERICH3 KRAS CXXC5 ZNF658 RAB2A PCDHB1 PANX1 GPR176 SHOX2 LRRC9 LCP2 FBXO22 POU2F1 FGF12 HIGD1A DDHD1 EIF5B NEK4 ZNF41 CCND2 MARCHF5 ANKRD13C CEP44 CEP152 PSEN1 RIF1 THUMPD1 NCR3LG1 OPALIN NWD2 SPTLC2 REL SPAST ADAM12 PKIG NAA30 SANBR NEDD4 ADD3 CALCB GAS1 KCNQ3 BCAS1 MBOAT2 CD300E EFR3A GRP CCNT2 MAP3K21 NCKAP1 FZD3 MAP3K6 CCT4 CAPN2 PLAGL1 IKZF2 ABCD2 SSTR2 CDH9 IFI44L PPIP5K2 FHIP2A ZFP36L2 DCDC2 BTBD3 SOX18 C1GALT1 LRATD2 ATP5PO MTAP RAB5B ANOS1 EFCAB11 ERGIC2 AGRN SLC60A1 SSU72 FER LIN9 HNRNPA2B1 PCDH11X AMOTL1 TBC1D19 TCF20 DYNAP KCTD16 GATB CEP170 EBF2 ZNRF1 PPP1CB CNKSR3 XPOT AP5M1 SNX29 HNRNPLL PBX2 CPEB2 DCAF12 GRB10 ZSCAN30 MEGF10 CBX1 SRFBP1 LYST JOSD1 SPATS2L VANGL2 PIKFYVE USP53 HIPK2 OGN UBN2 RBMS3 AMZ1 TMEM212 CAMK4 LUC7L3 HOXD8 POU4F1 ARHGEF38 CBFB PLXNC1 MTMR9 NIPAL1 DNAJC25 XAGE1B ZHX1 SAV1 ALX1 TMEM200C CFL2 TCEA1 BAG4 LIPA QKI ZNF652 SPATA18 SLC25A15 TP53TG3D SRGAP1 GNPAT MED13 RERGL MECOM PGR DICER1 PRKACB IQCK ERP44 CPNE5 ARID5B SNAI2 TTC14 TTC39B STOX2 FAM111B MLLT3 PCYOX1 HCFC2 BLOC1S2 SEMA6D ARL8B ZMYM6 PTEN MYSM1 ZSWIM6 SAMTOR ITGA6 TBC1D26 SRSF11 CILK1 ZNF207 ZBTB18 UNC50 ITGA2 BRIP1 JAM2 KCTD12 LCOR PRKD1 KCNH5 DDX60 PNOC PHF10 TBC1D3K PIGF PHIP SRSF5 DCK ERLEC1 SLITRK4 ZNF461 NXT2 KRABD5 MAP3K7CL SPRED1 NPL NFIA UNC5C SERBP1 KLHL1 PCDH10 CYP2U1 TEX15 OR11A1 ZNF527 IL6ST FBXL3 SCO1 SNCA HNRNPDL CAV1 IDE GABRB2 PRMT3 NDUFV3 TTPA PPARGC1B PPP2CA RDH10 STAM FSHB DOCK9 HOXB3 FAM220A RGS17 EDIL3 CSNK1A1 SNX10 CNTN1 SNAP25 TTPAL GPCPD1 SLC8A1 FAM135A RGL1 RSBN1L GPAT4 GPM6B RRM2 NSMAF BRCC3 NOTCH2 BCOR RAB21 AQP4 DTWD1 PDCD6IP PSG11 RPS6KB1 ALG14 TNRC6B ZNF667 MICOS10 UHMK1 NIBAN1 NHSL1 TRIM2 RPS6KA6 N4BP2 PELO GLRA3 UHRF1 LAMP2 CASC3 SSBP2 SOCS2 ZYG11B CUX1 MARCHF1 ANO3 MPZL3 PROX1 PDE4DIP UBE2J1 CDKL5 NEGR1 RWDD1 ATOH7 EIF3H HEXIM1 COL12A1 NSD3 PRRG1 PEX5L FUT9 CPEB3 RALGAPB UBE2I CNKSR2 LMOD3 TLCD4 RPAP2 NUDT21 ARMCX3 NALF1 MXD1 ZC3H12C SOX8 TRIM35 BLTP3B MAPK1IP1L RBM24 ASB15 RAB27A SAMD9 ZIC3 MYB PLEKHA3 COL4A6 CTBS GMCL1 ELMO1 PANK1 ULBP1 FOXP2 ADCYAP1 B4GALT6 HMGA2 TTLL7 FREM1 CSMD3 N4BP2L2 CCDC50 ELL2 HELZ BTLA SH3BGRL RPS6KA5 SOS2 SPATA17 CDV3 GORAB PPP1R2 GPR137B KBTBD8 ELOVL2 IL33R ESYT3 ZMPSTE24 ATRX DNAJC18 ODAPH FBH1 DZIP1 XRCC2 RABGAP1L ARAP2 DTD2 ZSCAN21 RBM25 SDC2 AHNAK KRT34 NTF3 FGD4 CNOT6L GNAQ HELLS CCNYL1 SMIM21 SRSF12 RREB1 ILRUN PIK3CA ZFAND6 SMC4 TRERF1 MINAR2 SLC44A5 RMC1 BICD1 RNGTT ZDHHC14 TOP1 MTM1 FPGT-TNNI3K BRD10 MBTPS2 NAB1 FYRD1 TCHH MFSD8 TENM1 ST8SIA1 ZNF33A USP15 PRICKLE2 ANO5 ADAM10 KLHDC10 AFG1L EIF2B2 HHIP CTTNBP2NL PPP4R3B DMD METTL2B NPTN CPSF2 CNTN3 CDC20B LRP6 UBE2O COG2 CFH SMIM13 GNB4 TMEM229A C6orf62 CZIB ZNF19 MARCKS PLXDC2 ARPP19 ALDH5A1 ADCY5 LHX9 DCT CHSY1 LYSMD2 CUL5 PLEKHH2 RPS27L POT1 CASQ2 NRBP2 MAPK4 RAC1 FBXO30 AADAT AGPAT3 ESRRG YES1 CHD9 TBC1D8B MTMR12 NRIP1 CLCN5 TCF4 FRMD5 TRHDE BIRC6 DACT2 TMSB15C RBMS2 TBL1XR1 NBEAL1 FAM53C TNMD STARD3NL PTPRG CCDC47 SNIP1 G3BP1 GPC2 ACTN2 KCNK10 HNRNPF FGF9 GNAI3 ARHGEF33 EIF3M SLC15A2 YOD1 INTS8 BRWD1 GPR180 HDX ARK2N SNRNP48 CAGE1 MACIR DERL1 SMC5 GRIN2B ERLIN1 KCNA5 CSNK1G3 ADAMTS5 CNEP1R1 EPS15 FTCDNL1 RIT1 AMDHD1 AP1S2 SIRPA TMEM50A LIN52 MFAP5 PLEKHA1 CUL4B ARHGAP15 PFDN4 CLASP2 BHLHE41 CTPS2 CHSY3 VLDLR HNRNPA0 FBXO28 ARL6IP1 RALA ZNF549 G2E3 LIN7C ATXN1 MSRB3 SETD7 NUGGC LMO7 KCNH1 TMEM47 ITGA5 DMTF1 JAZF1 NTRK3 ZDHHC2 ERV3-1 CCNG2 ONECUT2 DDX3X DPP8 AREG GABRA4 TMEM26 STRN3 CDH11 STAG2 ZNF682 DNAI4 XKR4 TNIK SYNRG EPS8 HNRNPK PDZRN3 IGSF6 PLA2R1 SLC41A2 ANKIB1 NAA50 FNIP2 PRPF38B ELAVL1 USP1 NUDT13 PARP8 PLEKHA8 PRTFDC1 FXR1 PTGES3L ATRN REEP5 SP2 MGAT4C CD226 HDGFL3 HCCS SERPINE2 FNBP4 ZNF516 STK35
Column: media-9.xlsx-GENE_all-Unnamed_104
Caption: the total 64 miRNAs identified, 50 had targets commonly predicted by all three software (**Supplementary Table 7**)

Genes (307): MAPK8 TBL1XR1 FRMPD3 XRN1 TET2 EXT2 DRD4 ALX1 LSM11 EFR3A NAA50 BLVRA C5orf15 TCP1 RUFY2 TADA2B ASH1L MATN2 SCAI SOS2 SERBP1 YTHDC2 LAMP2 CDC123 CBX7 RNASEH2B PTEN CPEB4 MYBL1 TBC1D15 POLI NEURL1 SNAP25 SPRED1 NIPSNAP3B TWF1 DCUN1D1 ZNF367 B4GALT6 CDH11 WASF1 COL27A1 LARP7 GLRA3 UBA6 CAMK2G CDKN1A ATP11A LAMP5 XIRP2 LHX8 GPCPD1 DYRK1A TTPA RNGTT ZIC3 ZFP14 GABRB2 G2E3 WDR26 GABRA4 PFKP AJUBA SMIM14 LRP2BP DNAJC3 APPL1 CPEB2 SETD7 DESI1 CRELD2 PPP1R3B LYSMD1 TFDP1 PGM3 CKLF PDE4D ENPP2 FHIT NRIP1 SOX8 RWDD3 IL17C CCNT2 LIN7C SLC9A5 ALDH5A1 RAP2C EGR1 FGFRL1 POT1 MAK16 MTFR1L PDGFC EDEM1 CAMKK2 EXPH5 ETV5 PCDH20 UBXN4 TMEM47 RBM27 RRS1 ORMDL1 FBXO32 ESYT3 SGIP1 KLLN CSF1 HSD17B11 GPM6B CHMP2B CD1E PCDH7 CBFB GALNT13 SPATA18 NR4A2 PDE1C SAMD8 PABPC1 UBQLN2 NPTX1 EIF5A2 KCNIP1 NR2F1 CCDC117 ARHGEF3 ERH ATXN3 SLITRK4 PTPRB USP1 GALNT7 CCNG2 LRIF1 ARID4B IQCK CD14 CNR2 KDM7A GPATCH2L LRRTM3 CHD9 SH3GLB1 VANGL2 NUDT13 PPP1R17 ATP8A1 UBE2K PLAGL1 SPAST SLC36A3 MICU1 THSD7A FOXN2 SPATS2L CCNY DERL1 AADAT RBM24 RNF180 ZFAND6 DNAH7 PABPC3 MEGF11 IFNGR2 NEK4 MTX3 CSF3 SYCE1 PICALM FAM220A ABHD5 DHX15 PSMA2 SLC41A2 UBE2A IPO7 CNKSR2 HAVCR2 IDI1 SF3B1 HAT1 GOLGA7 SGPL1 FEM1B MBOAT2 REPS2 GLIPR2 APMAP FZD10 HSBP1 TRPM8 TRNP1 SC5D ELMO1 DCC PIK3CA SENP7 GCLM TASOR CNTN3 GJB2 NUP54 ID1 RAB5B VEZF1 FHIP2A GALNT2 NXT2 TM9SF3 NANOG CSDE1 FAM110B SMG7 PTPN21 RAG2 HIGD1A RAB6B VCF2 RAB2A HNRNPLL PHF6 USP38 BCLAF1 HNRNPA3 EPDR1 ARAP2 AMN1 TARBP1 EIF4G1 TMEM68 BMPR2 PAQR9 BMPR1B RANBP6 TNRC6B GPR15 SMAD5 GPD1L FUT9 NFKBIA ZNF326 RC3H1 VKORC1L1 RPS6KA3 URI1 CCDC182 RFX6 QSER1 FKBP5 FXR1 AGK HEXIM1 KCNH1 ABHD17C SOCS2 ATOH7 SEMA3E DLAT RD3 CNOT6L BRDT ANKIB1 FOXP2 ERP44 PHYHIPL CDIN1 TRAF6 FERRY3 PAK5 PLCB4 FBXO28 ITGB6 KCNS2 TCHH ZNF230 DPH3 MTX2 CPSF6 PRELID3B LRCH2 NECAP2 TIGD4 CLEC12A CDC5L PANX1 BRWD3 UHMK1 MSMO1 CTLA4 ATG3 FAM135A TNFRSF10D TRIO MICU3 AMOTL1 ACSL6 STARD7 NEDD9 CTPS2 NUGGC ZBTB10 FURIN AP1G1 KIF1B
Column: media-9.xlsx-GENE_all-Unnamed_105
Caption: the total 64 miRNAs identified, 50 had targets commonly predicted by all three software (**Supplementary Table 7**)

Genes (215): GDF6 MDM2 FKBP14 NAAA RELB FAM219A SUPT7L UBN2 TEC ABI2 KDSR ATP13A4 FEZ1 KLRF1 GEMIN6 EPHA10 AP3D1 HNF4A ZNF81 SNRPD3 NEURL1B PRDM6 IBSP NTRK2 RBM47 C10orf95 ADAM19 RAB5B ADAMTS2 WIPI1 CDKL5 SLC35E1 SCD5 PWP1 PTGFR NOX4 ERBB3 METTL16 CIITA KLK12 C17orf58 ARHGEF39 ARHGEF9 GDF7 MRTFB ADISSP UGGT1 LRCH1 FBXO2 TCF4 ARHGAP30 ZNF253 WNT4 SHOX SLC4A10 ITSN1 KDM4B RAB23 PSPN ZNF558 ARHGEF10 INSYN2A RUFY3 ADGB ARHGEF17 HELB PHACTR4 RBM23 ZNRF4 ADAMTS5 PKNOX1 CRK ART4 KIF3B DHX33 FAM227A ZDHHC3 NAA25 GREB1 PREP MXD1 ZNF891 LRRK1 CSMD2 PSMF1 PNMA8C FAM221A MDM4 MED28 ITGAX KIFBP DSE ZC3H6 NUAK2 NALF2 CACNA1G LOC400499 CHST6 THAP9 SYTL4 RPL28 TMEM8B SLC2A14 WDR26 CCDC90B HCN1 MTR EHMT1 UBR3 GGCX PRKAG2 ATP6V0A2 BCL2L1 CD180 PRXL2A ZNF383 DAPK2 ESCO1 DHFR2 MEIS3 RAB37 PRKN RNF152 VPS41 PFKM CGNL1 MAPKAPK5 WDR20 LRRC75A HACD4 ARID3A CEP250 BRI3 GTF2H5 FBXW2 DKK3 CFAP97D1 MEGF10 WDR55 MYNN SLC11A1 TOR1AIP2 CHST7 NFIX L3MBTL1 ADAMTSL5 TNS1 RNF207 ZC3H12D SLC2A3 TMEM174 HAS3 DIPK1C VWA2 CC2D2A NT5DC3 NICN1 ZIK1 ABTB1 GK GABRA2 APIP RGP1 PCDHB2 ZNF430 TMEM268 EPN2 KLHL42 KCTD7 MROH7 ZNF233 SH3PXD2A DGKA POLK RBPMS2 CDC25C BRS3 HNF1A DNAJC2 SLC36A2 ZNF595 CSNK1A1 DRGX SUDS3 CHMP7 CDC5L NIPSNAP2 EGF OAZ3 FOSL2 DACT3 DEK TRAPPC5 KLHL11 PRKAA2 FMN1 ABCG8 FREM2 HAS2 DCP2 ATP2A2 GATAD2B PPP2R3C RABGAP1L SEL1L KLF6 MBTD1 ZNF593OS OR51L1 DYRK1A ZBTB20 CLOCK ZNF562 BOD1L2 CCDC186
Column: media-9.xlsx-GENE_all-Ov_miRNA_EV_36
Caption: the total 64 miRNAs identified, 50 had targets commonly predicted by all three software (**Supplementary Table 7**)

Genes (1238): PCTP PUS7 PFKM SLC24A3 AURKA SLC8A1 SLC4A7 ZNF654 SH2D4B CYRIB ZNF431 LRRC4 CCNG1 C4orf54 KCNC4 PRPF40A PRKAA1 ZNF813 FMNL2 GPR137C TRPM3 LRATD1 SLC12A5 NAGA FAM133B SHPRH ARF1 ALKAL2 AARS1 CCNE2 SLC12A2 ME1 FAM117B SLC52A1 TBC1D4 EDEM1 MYH3 PCGF6 MOAP1 ZBTB40 PATE4 BRAF LRRC1 FAM227A CNEP1R1 LDLRAD4 PARP8 RAG1 LANCL3 RNF217 FMN2 GRAMD4 ADAM10 DAG1 ALDH6A1 NKX2-4 PLPPR4 CNKSR3 GLUL RSBN1 IGFBP7 RBM27 CDC27 CD59 ATXN1 PDS5B METAP1 ZBTB10 RAB39B ZBTB34 RPGRIP1L RNF2 TBL1XR1 ZNF224 LYST FNBP4 PLCB1 MTMR7 NAA30 HECW2 DPY30 TAF8 PDRG1 EPG5 NKX2-3 PIAS4 SLC9A1 DAB2IP CRTAM ZNF449 SLX4 OTUD7A MAP4K5 ZNF24 PIAS1 TMEM229A GDF11 YTHDF3 GRID2 CACNA1I PAX9 TEK EZH2 DMXL1 SLC10A7 CHRM5 LBX1 CAMK4 SBNO1 AXL FOXN3 GNG11 PPP1R13B DCLK2 ANGPTL2 ATRX DDX3X EFEMP1 ZNF230 PTCHD3 SSBP2 CTTNBP2 TMEM154 GOLGA8F GID4 WNT5A AGO4 TTC39B PITPNM2 FHIP2A PCDH11Y CACUL1 GRIA1 DCP1A JPH2 GPR85 YIPF4 LIMCH1 SCAI BPHL SYN3 INSIG1 TMEM143 PURA CACNA2D1 SWT1 ELOVL6 PDCD6IP FAM81A COG3 DDIT4 RAB8B LRRC8D TBX22 EPM2AIP1 CHIA RREB1 DPPA4 MYNN FAM24A MEF2D TULP4 GRM7 ASPN PCYT1B TENT5A MOB3B ZNF597 TMF1 PHTF2 RAB3C NOL4L FRYL MDGA1 GOLGA8B NR4A3 ZHX1 PCDH10 SEM1 HMBOX1 GLIPR1 CFAP263 UBE2Z CALM3 CAMK2A DIPK1C STEAP4 SRPK2 PDGFD IRS2 ZBTB8B CPEB1 SHOX ST6GAL2 IQGAP2 TMC8 KBTBD8 DTX2 CEP120 ANKRD44 FGF5 NOVA1 PAPSS2 MTMR2 SRGAP1 SLC16A14 PEAK1 MOB3A KCTD16 DCAF8L1 DCX TRAK2 TSC1 ZNF530 DNAJC2 PBLD IFNAR2-IL10RB GPD2 VEZT FLI1 NUP43 PTGER4 CNTN4 PPP4R2 ZNF148 ASH1L PCDHB13 PITPNC1 KLF4 SCUBE3 RAD21 ZNF770 ATG14 AGO2 GOLGA4 LRP1B DOCK9 LONRF3 PGAM1 ZNF253 HOXD10 SDC2 NCOA1 GATAD2B ABI2 SESN3 GREB1L CPEB2 L3MBTL4 GRIA4 SIM1 COL19A1 TMTC4 TMEM232 PANX1 NIPBL FAM221B SLC5A7 POLK ZNF721 ZNF766 GCM1 FOXG1 SP6 HECW1 MARCHF8 STX7 SMIM11 NACC2 AGO3 PRDM15 PEX26 SGK1 SEL1L3 AP3B1 IRF1 CSMD1 NRF1 TTL ROBO1 PLXDC2 DSC2 KLHDC10 ZNF512B PDE4D KLHL15 CLGN CEP126 NKPD1 TGFB1I1 NHLRC2 IL12RB1 SAMD8 HAS3 MTMR10 PIP4K2C CHRM2 BACH1 HAND1 DNAJC27 AACS NRXN1 KSR2 LMO4 ARMC1 TENM1 TPMT TP63 HELB CHKA EXOC3 ESRRG FUNDC1 FREM2 ACADL MTHFD2 RASAL2 INSL4 CALN1 KLHL29 HYCC2 ITGAV ZNF430 BCAT1 ARRDC4 OTUD4 FBXW7 GOLGA7 PCDH20 NPNT CD2AP PTPRO ARHGEF17 FBXO32 CNIH1 ANKRA2 ZNF559 PIK3CA XYLT2 ZNF772 RPAP2 FBXO28 MAGEC2 PAPOLB GFPT2 PMEPA1 ESCO1 GART NECTIN1 ADO ALPK3 RAB6A C2orf69 RFX7 FBXO47 ARHGEF10 RNF38 TMEM87A ZDHHC21 DACT1 FNDC3B ADCY3 CEP20 PDZD8 IKZF1 RABGAP1L SMAD7 PI15 C5orf24 LRRN1 CXADR PTF1A S1PR3 PLEKHG3 GLYR1 UBASH3B ACOX1 VASH2 GNAQ ZNF35 SORL1 FOXP1 TRAF3 SRXN1 KLF6 EIF4G2 LPIN1 TRIM33 PRSS12 HEG1 TPCN1 ROBO2 SLFN5 P3H3 COL12A1 ACOD1 ADAMTS3 DUSP28 SGPP1 TMED5 NLK CREB1 MFHAS1 SLC7A11 DCT GIT2 PSPN ZBTB37 CRB1 CEND1 GPR158 SEC24A MMD ATP2B4 BCL2L1 CLCN5 MTFMT TNFAIP6 SH3PXD2A CTNNBIP1 MFSD1 DPY19L4 NECAP1 CEP57L1 KCND2 FZD10 MYT1L ITPRID2 PTAR1 GOLGA1 KIAA1671 GAA TMEM255A ZBTB21 RNF11 HBS1L DPF3 ANO8 MBD2 GPC6 SUDS3 CHMP7 SLC46A3 JADE1 SMIM5 BCL11A ACTC1 RBFOX1 JMY SIK3 KCNN3 ATP2A2 HERC4 SIK2 PEX3 SPOCK2 FAAH2 ITSN2 SIM2 DBT JADE2 CPTP NHLH2 PWWP2A ADAM15 ZNF189 DLGAP2 RBFOX2 DKK3 TMOD2 SLC2A3 MS4A2 RNF180 SLC25A16 LMBR1L ZBTB18 VWA5B2 TEX2 BAZ2B FAM76B AFF1 FILIP1 ARHGAP31 PUS7L KAT2B FAM135A VPS36 DDI2 PIP5K1C SOCS5 CDCA7L MPZL2 ZDHHC5 RNF44 XRN1 STRN MOCS2 NDUFC2 TENT4A AP5S1 PLEKHA1 FAM20C DCP2 RORA SOX4 OSGIN2 SLC1A2 KDM2A PLD1 SLC6A17 ZNF184 HNRNPA3 ATL3 TMPO PRKAR1B CAMK1D PITPNA AKAP10 DCUN1D4 PPARGC1B HELZ FLRT2 SIK1 MAP1B BLTP3A MRTFB SLC30A7 MTDH STRN3 TPPP PEX5 ZNF546 CIDEC CASKIN1 SOSTDC1 MAP2K4 MRPL17 SMURF1 RASSF3 KMO SLC30A8 WWP2 AFF4 MSRB3 PLEKHG1 KMT2E FST DNAAF9 MGLL HIPK3 AP1AR SETD1B EGFR ABI1 ABCD2 ZNF891 H3-3B SYT1 MYH9 AQP8 PALM2AKAP2 BMPR1A CPEB4 RECK SF1 KIF3B TMX4 SLC4A10 ZFP37 SYNE3 SLC30A4 ABCF2 AIDA CREM PNLIPRP3 KRT1 DCAF17 HAND2 MFF TMEM74 TEF CLDN11 SLC25A31 PDE1A ZNF469 COL1A2 EEA1 RNF141 CILK1 ARID1B CRHBP VEZF1 G3BP2 ZNF585B FRZB ZC3H14 LUZP1 CIC RAB11FIP1 HNF1B ESRP1 GOLGA8A CDK5R1 KCNA1 EZH1 SYNDIG1 DACT3 DAAM1 FAM110C SNAI2 BICRAL TOP1 WWC1 EIF2A ASAP1 RYR3 TCFL5 TMSB4Y TMEM267 CES5A NEURL4 RAP1A DDX3Y NRG1 CCNC SKIDA1 PAPOLA EGR2 ELK4 DNAJB9 PHLPP2 MRPS16 TRIM6 CHD9 PDXDC1 ZNF532 HOXC8 MTPN NSF S1PR1 KY ZNF827 NEFM CASD1 ATXN3L TNKS MED28 MTF2 TGIF1 PPP1R37 EVX2 MBLAC2 ARIH1 PDE8A FCHO2 JOSD1 TMEM9B MORC3 ING2 BTG2 KLF3 ATOX1 KPNA5 NCOA6 MAN2A1 IKZF2 PALLD RAB14 UGGT1 ZNF521 COPS2 PIK3CB CPSF6 SLC5A12 ARPP19 CHML OAZ3 MINAR1 FASLG HIPK1 CUL3 SVIP IBSP MORN3 NUDT4 SMAD2 LIN54 DSCAML1 EPS8 DCC NCBP1 NSMAF SMIM10 MTMR9 TIA1 MRPL42 APH1B TCF4 PDE10A LHFPL2 ASB5 ZNF287 TTC9 SLITRK5 ITGA5 SORCS3 EEF1AKMT2 LRRC8B HERPUD2 PCDH9 GPR180 MYO1B SACK1F RIC1 PAQR3 SCN8A NFIA ZNF41 RRN3 SFMBT2 SELENOT ZNF626 SLC4A8 KCNA2 GRAMD1B MIER3 DPP8 BCL2L11 DSTYK RGS3 WDR20 MED13 NAAA MSRB2 SERTAD2 CCT6A DOCK5 OSER1 FCRL2 SSBP3 SETD2 MLLT10 PARD3B DNTTIP2 BPY2B JRKL RBM24 ANKIB1 DOCK11 EDEM3 SLC6A14 RUNX1T1 PTPRD KLK12 ITPR1 ABHD13 NPTX1 USF2 UCHL5 KDM2B LRCH1 REV3L RNF150 NAV3 NF2 ADGRE2 SPEF2 EN2 SCAF11 PTPN14 ZNF124 CDC42 PTEN ZNF365 KIF5B DEUP1 KIFBP SLC16A6 PNISR SLC9A7 SNN CTDSPL IDH1 XPNPEP3 DCHS2 WDFY3 VAMP2 MDM2 RAP1B HDAC9 PPARG EFR3A MAP3K13 ANKRD28 KLRD1 DMRT1 BSDC1 CBFA2T3 FGF13 SYNE1 ATP11C CREB5 PCDH18 C1orf21 PANK3 BMPR2 PTGES2 CLEC16A COL27A1 ZNF711 ADM SETD7 ATP5PB HOXC12 MCOLN2 GRHL1 CSMD3 GRAMD2B RFX1 PCMTD1 ADAM19 PCDHB11 UBE2Q2 N4BP2 SREK1IP1 OTUD3 PCGF3 NCOA3 SLC39A8 HES2 DYRK2 CNNM4 TOB1 SPRYD4 LOC102724428 FHL3 SMARCAD1 CSF2RB TMCC1 SGK3 ARID5B ZFC3H1 TNS3 UBE2G1 NFATC2IP PIKFYVE MAP3K20 STYX STK16 GATA6 NOX4 ERBIN LGI2 NRL GIPC2 VPS54 CACNA1C YWHAH ITCH PIK3AP1 ITGA6 PRDM16 PRDM13 BCL11B NEFH GAP43 PIK3R3 PTPRJ RNF157 STS A1CF EIF5B CABS1 VSIG10 FAM110B ADGRB3 EIF1 SFXN1 ELOVL4 ADRA1A ZNF385B TMPRSS11B SCRG1 RAP2C CEP350 ZNF667 AP5M1 TAFA1 GUCY1A1 HDIP1 BPY2 PRKAB2 FBXW11 ARRDC3 PPP1R9A RNF214 TAGAP ZNF486 TMEM215 G2E3 KCNMB2 SLC38A11 MSR1 CHST7 TOB2 ABLIM2 ADRB1 RAPGEF5 CBLN4 CEP162 ADAMTSL1 ZNF773 CCNJL TBC1D12 DUSP1 ANO4 IFIT2 ASB7 PAIP1 WBP11 RWDD4 MYCBP2 PFKFB4 CENPP NFIX SEMA3A DUSP5 DYNLT5 TRAM2 DCN SMIM14 E2F3 ATP11A RAD51B NFAT5 ANP32E FRS2 PER2 PAX3 KMT5B APIP SERINC5 TTC28 RANBP9 KCNC2 RADX TBX15 CDC42BPA ATP7A PTPRG APPL1 MAP4K2 PPCS PPP1R12C COX20 ANO3 HYCC1 KLF12 ADGB ADAMTSL3 DIRAS1 DNAJB12 IFT70A NFIB CAND1 MICU1 SLC35F4 SCARB2 GLCE DESI1 RBM47 SLC26A2 DNAJC30 ARL5B SLC38A2 CTNNA3 CPE HPS6 TMCC3 NCOA2 ADGRA3 SATB2 CXXC5 PTBP2 MKRN2 PCDH11X GSK3B MYLIP USP45 SKOR1 FBXO33 BAHCC1 XG MEGF10 HNF1A SLC6A1 SOX11 INAFM1 SLC17A6 PLEKHM1 ADAMTS9 HERC3 ITGA8 TCF24 ZNF273 RPS6KB1 CCDC186 USP44 STAG2 DUSP10 SV2C MARCHF4 DENND4B LIN28B PRDX5 TGFB2 SNRK SOCS6 POLR2J3 ZEB2 ABI3BP TLE1 EXOC5 LATS2 CCDC144A SLC45A3 BLTP1 WDR81 AZIN1 BLOC1S5 HP1BP3 PSMA8 PKP4 BTLA HCN2 BPY2C LCOR GOLGA3 RAB30 OSBPL9 SLC2A14 QKI UNC79 ZNF264 SLC25A32 KLRF1 BMAL2 MRS2 NUTF2 APPL2 TRIP13 MMP16 C9orf85 REST CHST9 CDKN1C ADAM18 IKZF4 SEC14L6 CHST1 HOXC4 MARK1 MTF1 ELFN2 FNIP1 CLK3 BSN FNIP2 TM2D2 FHL2 SLC25A45 TNRC6B SLC9A2 SYNJ1 SAR1B ABL2 GEN1 RBPJ ZNF217 SNAPC1 SART3 AHCYL1 TPBGL FHIP1B MITF GCLM INSL5 CCSER2 ZNF566 TSSK6 SYN2 ERCC6 TENT2 GUCY1A2 C2CD4C FKBP1A FOSL2 EPHA8 ENPP3 SSH1 TAF1 CDK16 SRPRA PPP1R12A BICC1 RGL1 ARHGAP5 GRIA3 LATS1 CUX1 TRIP11 TECPR2 MAP3K2 TBC1D19 ITGB3 CYYR1 EVI5 CD69 RGS17 BAG2 REXO1 SPATA18 RRBP1 PDZD2 HAS2 UPF2 ZFYVE21 USP34 ZFPM2 NFYC MCPH1 FMR1 TLCD4 LAMP2 NIPAL1 CPEB3 PTGFRN FRY RAB23 KLHL14 NEFL DYNLT3 CAPRIN2 SERTAD3 CD180 ZC2HC1A ADAM23 STK39 STEAP2 ZNF140 PPIP5K2 C21orf91 AFF3 PIGA PAX5 OR7E24 MAST4 FXR1 IGSF10 DPP10 CEP41 PEPD FOXN2 PPP1R1C CADM2 WASL TENT4B LRRC20 CFL2 NEUROD1 LRRC69 ANKRD13C CCDC85C MPP1 DORIP1 B3GALT2 HMGA2 PALS2 SIRT6 TRIM36 RNF4 TMEM87B SLC11A2 PIK3R1 FAR1 CXXC4 ZNF492 ZFHX3 TCF21 GRK5 RPE65 TWIST1 PCDH7 ZNF385D NAA35 PTCD2 KYNU PDCD10 FRMPD3 GATM MBOAT2 SNAP91 FBN2 SMC4 NPTN PRKAA2 NEGR1 PRKAR2B UBE2W PLEKHB2 ABCA1 MGAT4C C7orf25 INTS14 ZNF616 COL5A1 PDGFRA HLA-F TNPO1 DIAPH3 KLF2 NBEA MYO5A EVX1 MIA3 STK40 VAX1 ERGIC2 SH3D19 CDKL5 SLC16A10 ZNF804A JDP2 GPBP1L1 TTLL7 DOK5 INSYN2A GATA2
Column: media-9.xlsx-GENE_all-Unnamed_107
Caption: the total 64 miRNAs identified, 50 had targets commonly predicted by all three software (**Supplementary Table 7**)

Genes (643): NPAS3 INSIG1 BAHCC1 PEAK1 RAB8B PPP1R37 MBOAT2 STEAP2 NPNT IRS2 CDH10 ADGRA2 SLC25A32 ZFHX4 ZEB2 PTGER4 CD69 CTTNBP2 PHTF2 PLXDC2 PIP4K2C PCDH11X HNF1B SCN3A MTFMT AIFM1 MED19 HIVEP1 ZNF595 RHPN2 GLYR1 SELENOT TULP4 PSMD14 DAAM1 MFF ZDHHC5 AFF4 ITM2B SESN3 FAM24A REXO1 SGK3 SLC10A7 LONRF3 HAND1 C8orf44-SGK3 CABS1 DBT SH3D19 TACC2 DOCK9 CELF2 PAPSS2 GPR137C PHF3 ATXN1 ITPR1 RSBN1 B3GALT2 FOSL2 EPC2 HECW1 PAXIP1 ARF1 C6orf62 ZFYVE21 PITPNM2 XYLT2 DUSP10 PRSS12 ARK2N ZNF224 SERTAD2 TOB1 CCNJL TMF1 NRK ZNF521 FRMPD3 ARMC1 CD2AP DPF3 ATP6V1B2 SGPP1 FNIP2 EPS8 CPEB4 YIPF4 SNAPC1 OXSR1 WWP2 ZNF24 CXCL5 BSN E2F3 IFIT2 SPRYD4 BTG2 NOX4 TBC1D8 FOXN3 GPR158 NRG1 PRKAR2B SOCS5 VWA5B2 SPTBN4 MGST1 XPNPEP3 MYO5A SCN8A CPEB3 TTC17 ALKAL2 GID4 G3BP2 RNF4 GRAMD2B NIPAL1 AXDND1 ZNF230 GDF11 MFHAS1 ATG14 TBX3 MAGEC2 MINAR1 IBSP SLC32A1 FOXN2 C19orf12 FHIP2A SLC39A8 CNEP1R1 SIRT6 SLC38A2 ERGIC2 FBN1 UBXN4 CDK16 CDC42 TMEM87A USP45 ASB7 GLRA1 AFF1 GATAD2B RAB14 ADAMTSL3 GNPDA2 ANKRD12 COL27A1 DYRK2 C2CD4C TPCN1 ITPRID2 PLEKHA1 KLF8 DMXL1 PTEN LHFPL2 FZD10 FRYL CALN1 TNPO1 AFF3 SNAP91 BMPR2 GOLGA7 ADAM10 CHKA DCX ELOA MYH9 SLC6A1 ITGA6 CHSY3 UGP2 ELOVL4 CDKL5 NSMAF PIP5K1C HBS1L RAP1A ABHD13 NSF PAXBP1 MAP7D3 ZFAND1 NECAP1 SOCS6 AZIN1 SMURF1 SGK1 SERTAD3 NSMF LUZP1 FAAH2 GOLGA8O GOLGA8R ATP2A2 LRRC38 LMBR1L MSR1 SLC24A3 DCAF6 GRIP2 PTPRJ CIC BAZ2B PCGF3 RAD21 PRKCE VPS4B APPL1 WDR81 ASPN HOXD10 RBM27 PIK3CB ELK4 DUSP6 GPBP1L1 RIC1 FBXO33 SLC25A16 DDX3X SH3PXD2A BCAT2 EGR2 ADAMTSL1 CPNE8 ZNF280D MEF2D PLCL2 MCL1 PGBD2 DKK3 RABGAP1L ATP2B4 CDCA7L BCL11B DUS2 MAPK8 FXR1 FHL2 P2RY13 PPCS PALLD DNAAF9 DYNLT3 REV3L UBE2W GRHL1 HPS6 EFR3A TPPP TWIST1 MYCBP2 SOSTDC1 RGS3 PDZD2 PPP1R12C SOX11 CHCHD10 SEL1L3 PHLPP2 PDS5B AGO3 RNF11 SOX4 LPP GIT2 GRIA1 SLC12A2 GRID2 REST EFR3B OSBPL5 MPP7 CHRM5 SHOX ST6GAL2 PGAM1 ANGPTL2 GOLGA8J NFYB CCNC MAST4 RAB3C FASLG ZNF385D NFYC FAM135A KLF6 PLGLB1 TECPR2 MAP3K20 STX17 MOAP1 COL19A1 ATRX FRY HERPUD2 C11orf24 LYST VASH2 AXL SNN MIER1 LATS2 SYN2 COX20 IDH1 EDAR CCSER2 TGIF1 SSBP2 CHST1 HAND2 DUSP5 PPARGC1B LDLRAD4 NOVA1 CBLN4 ERBIN ITGAV MMD KLHL29 RBFOX2 TMEM267 SFXN1 MTF1 GATA2 ZNF287 PKDCC DSTYK SERINC5 IQGAP2 ROBO2 JMY FBXW7 CEP41 PBLD PIK3CA BCL11A RAB23 TEF FMN2 GOLGA1 RNF180 SKI UBASH3B MIA3 GNAQ RAP1B FNDC3B RPS6KA4 ELOVL6 FKBP1A DENND1B PTAR1 GTF2A1 KLF4 APBB2 ZC2HC1A BSDC1 RBM47 RORA SLC12A5 PLEKHG3 HS3ST5 NEFL PLEKHM1 DTX2 SCAI C5orf24 HYCC2 EDEM3 PDE10A TEX2 DNAJB9 TCFL5 FMR1 RNF38 FAM81A SIK1 IMPA2 PCK1 DPP10 TSC1 CADM2 HIPK3 ARRDC3 NKX2-4 ADM CFAP263 SIM2 AIDA ANKRD28 ARRDC4 ADRB1 ARID1B FAM20C DENND4B TTC9 ANKRD44 CBFA2T3 SPRR2E PCMTD1 SLC9A1 TPBGL TTC28 SLC9A7 ADCY3 HCN2 NUP43 ACTC1 PPP1R12A PTPRK MAP1B KLHL15 KCNA1 NPC1 TET2 TRIM36 GOLGA3 MAN1A1 GOLGA8A UBE2Z ACOX1 RGL1 EVI5 ARHGEF17 CNIH1 PCOLCE2 NCAPH2 FCHO2 SLC25A36 DSCAML1 SYNJ1 NCKAP5 ZNF827 SBNO1 CACNA1I P3H3 MYO1B TEAD1 RBPMS2 OTUD3 CHST7 PIAS4 PTPN14 PCYT1B SPOCK2 KBTBD8 RNF44 GRM7 RPL15 SYT1 LIMCH1 MCOLN2 KIF5B DSC2 MYLIP PLEKHB2 ADAM19 PCDH7 ADAM23 ITGA8 PDZD8 NR4A3 KMT5B EDEM1 NKX2-3 RNF141 SLC4A8 SCRG1 TAGAP GOLGA8M NEDD4L OTUD4 MAP2K4 TRIP13 NEFH DDIT4 SLX4 AADACL3 SLC17A6 RBPJ COG3 PER2 CLCN5 CLDN11 CHD9 KLHL11 ROBO1 GALNT7 SEMA3A MICU1 ZFC3H1 TOB2 BLTP1 LATS1 PCDH11Y SEC31B EOMES ANKIB1 KCNK10 CPEB2 RFX1 SLC30A7 LIN54 SNX13 ARHGAP24 SYNPO2 TWF1 CCNE2 GOLGA4 NFIB BCAT1 KAT2B PTPRD SRPRA SCUBE3 GLCE EZH2 CXXC4 ANP32E SETD5 SLC7A11 TBC1D12 NHLH2 TMSB4Y EXOC5 TRIO HAS3 ARPC2 STYX KLHL14 CUL3 NIPBL WASL TCF21 ZNF721 EPG5 IL36B TMEM229A DOCK5 FAM133B TMEM184B IKZF2 GPR180 FNBP4 LOC102724428 GFPT2 USP28 TENT4A ATP7A NOTCH1 TSTD2 TBL1XR1 PTF1A PIK3R3 SLC52A1 PAPOLA FAM110B ATXN3 PNISR MTMR9 JPH2 TMEM255A STK39 RIMS2 FNIP1 PDXDC1 CHMP7 POLK MMP10 USP36 ITGA5 ASPH DNAJC30 PTPRO ZNF532 SCAF11 ZNF804A RANBP9 CSMD3 LRCH1 SPMIP1 STRN RGS17 GPC6 MPP1 GRAMD1B CHM JOSD1 PTGES2 TRAK2 BCL2L11 PITPNA NUFIP2 FUNDC1 RASSF3 KLF2 DNAJB12 FHIP1B DDX3Y QSER1 GATA6 KLHDC10 HIPK1 CCDC186 CUX1 PAX3 DPY30 COL5A1 PIKFYVE IBTK MS4A2 PUS7 ANO8 FBXO28 RUNX1T1 STRN3 COL1A2 NETO1 NF2 MAN2A1 GOLGA8B PLGLB2 PIK3AP1 UCHL5 LRRC1 PAX9 NEFM CASD1 C21orf91 ESRP1 BTG1 MORC3
Column: media-9.xlsx-GENE_all-Unnamed_108
Caption: the total 64 miRNAs identified, 50 had targets commonly predicted by all three software (**Supplementary Table 7**)

Genes (63): FAM8A1 HLA-DOA ATE1 PPM1L NFU1 NR2C2 ZNF445 DORIP1 C22orf39 MASP1 DOK4 FOXP1 ENY2 NAPG SPAST SH3GLB2 TYW1 WHR1 AGBL1 LCOR PDGFC MICOS10 ATP9A SCMH1 PPP3R2 ANK2 HNRNPA2B1 ANKS1A LCE3E EYA4 MUCL3 LUC7L2 RP2 SPRING1 ZNF415 BCL2L13 LPCAT4 RDH8 KDM6A CLCN3 SMC4 GPR85 SAMD4A LTV1 ALG10B SMIM10L1 EFR3B ZNF480 BMP1 IQSEC1 RAB21 FMN2 MAPT CFLAR SHPRH ROR1 CD109 TMOD2 EMP2 GIGYF1 PAPOLA CSNK2A2 SLC6A20
Column: media-9.xlsx-GENE_all-Ov_miRNA_EV_37
Caption: the total 64 miRNAs identified, 50 had targets commonly predicted by all three software (**Supplementary Table 7**)

Genes (16): STK17A LCE3E SERTAD2 NFAT5 HOXB8 RAD21 CDC42BPA ZDHHC21 TRMT1L SKIDA1 DEFA4 WHR1 RBP7 SCAF4 STX12 MOB2
Column: media-9.xlsx-GENE_all-Unnamed_110
Caption: the total 64 miRNAs identified, 50 had targets commonly predicted by all three software (**Supplementary Table 7**)

Genes (313): MAFG EHMT1 JMY TCN2 TNPO3 LRTOMT CRTAP SCUBE1 B3GALT2 WNT5A FRRS1L JPT2 TACC3 SLC13A2 GCAT DTWD1 CACNG8 ATXN7L1 PROX2 CNTN6 BMPR1A TNR PIEZO2 TMEM178B GRID2 CPHXL KCNH5 SLC7A8 GSTK1 UQCR11 COL6A6 RORA EYA3 ATG7 LCOR POTEI CYP2C19 KCNQ2 FGD4 RTN4RL1 OLFM3 ZNF525 EEF1AKMT3 DNAJC15 RBM5 CCDC191 EEF2KMT IDH2 VMA12 CNTNAP2 LCMT2 NCOA1 TPCN2 GAD1 UIMC1 GPRIN3 SRSF10 NUP160 PKNOX2 CTTNBP2 MERTK MFRP RIC3 PLCL1 GABRA2 ZNF200 IPO5 GRIN2B HSPA12A PACRGL SESN3 DYDC2 OR6C75 ZNF8 PCDH12 DGKD GRHL1 CALN1 ANKS6 NFKB1 AKNAD1 TUBB1 CDKL4 CCDC85C PAPPA AP4S1 GDAP2 DAAM2 DGKI ABCA10 TPT1 KIF27 CENPU PDE4DIP NUS1 GGACT ACBD5 CACNB4 RPGRIP1L CACNA1C YEATS2 ADCY5 EIF4E ANXA11 SIPA1L3 ABCG4 DNAJC7 PBRM1 MESD GOPC MANBA THYN1 HIVEP3 CDH3 POTEM FAM78A PRSS37 CAPN3 AVIL APOL6 HPS4 GFI1 LRG1 DUSP28 ITGB6 ZNF554 ZSCAN2 COX11 CWF19L2 NAV2 DESI2 LRRC51 CHRNE ARHGEF2 OR8D4 IL4R DEGS2 POLA1 ISY1 PAK2 SUV39H1 ESRRB LRRC3B GDNF AGL SLC25A25 ARSD SLC25A12 PML PITPNM3 RHBDD1 INSYN1 GGA3 ASH2L ASCC2 ADGRV1 BEND6 DISC1 STK11 BDKRB2 RCL1 SMIM12 RMND5A CTDP1 NF2 SERPINF2 VAPB HYDIN PRUNE2 TRIOBP LARP1B MSANTD7 TECPR2 ZNF74 PARVA CDCA3 ZNF383 OARD1 ATF7 SLC39A9 SERF2 EPS8L3 FCGR3A PLD2 CYP46A1 DTNBP1 APOL4 OR52I1 LPIN2 ST8SIA1 ZNF480 HK1 CYP2C9 FAN1 GPR155 ETV3 TEDC1 REXO5 XIRP1 HHLA1 CDV3 RGP1 CHD9 ABCG8 PALS2 CACNB1 NOS3 NCAPG MIGA2 SLMAP CNST BRAT1 SLC13A1 HECA CFAP221 NAALADL2 NRG1 DAGLA ASXL3 LRRC3 SHISAL1 PLS3 KRT40 RPAP2 SLC35B2 ZNF175 DUSP2 CREB3L2 LRP5 SLC22A13 PLCG1 EFL1 PMM2 ABCA13 DHODH ANKRD11 FYCO1 MAGI3 ZNF580 FAH UNC13A SYT16 C1orf216 CLIC6 ITPR1 UBE2S PUS3 SLC6A8 JAKMIP2 OR2J3 COG5 MAPK9 PSAPL1 PCNX3 SHANK2 BTAF1 FCGR3B HIF1AN KIAA1328 KCNB1 ZNF808 OTX1 ANO10 RASAL1 OPALIN FOXN3 LGSN E2F2 TPO MARCHF1 FCHSD1 RNF130 BORCS5 PSTPIP1 SYNE2 ADAMDEC1 ABCB6 SRGAP1 POTEC CLSPN ZBED3 LHPP SLC8A1 ANKRD29 RPS10 ONECUT2 VPS26A RPGR NSFL1C SF3A3 IFNLR1 CCNF KRT39 OTOP2 PPFIA4 CNTD1 CIPC SMAD3 ZFYVE19 LDLRAP1 MAML2 CMBL CSTF2 NOTCH4 CACNB3 PPM1K TRIM47 PTK2B GATAD2B SCRN1 EPHB2 B3GNT4 MDM2
Column: media-9.xlsx-GENE_all-Ov_miRNA_EV_38
Caption: the total 64 miRNAs identified, 50 had targets commonly predicted by all three software (**Supplementary Table 7**)

Paper: PMC10245807 (part 11 of 20)
